Paper: PMC11576715
Source: Rummagene, which extracts columns of genes from supplementary tables. Genes are given as human symbols even where the study used another organism, and not in the table's order.

Column: 18_2024_Article_5490.nxml-Table_1-Transcript_name
Genes (17): ACTB, ALDH6A1, BCKDHB, CHUK, DECR1, ENO2, HK2, HPRT1, IDH1, PFKFB3, PFKP, RELA, SUOX, TFE3, TFEB, TSG101, VPS28

Column: 18_2024_Article_5490.nxml-Table_2-Transcript_name
Genes (6): ACTB, ALDH6A1, BCKDHB, DECR1, IDH1, SUOX

Column: 18_2024_5490_MOESM1_ESM.pdf-1-THEM4
Genes (16): ACSF2, ALDH6A1, CAT, CAV1, CRYZL1, DCAKD, DDIT4, ECI2, EHHADH, MST1, NUDT1, PLA2G4B, PPA2, RDH10, TST, UROS

Column: 18_2024_5490_MOESM1_ESM.pdf-2-GO_0005739_mitochondrion
Genes (22): ACACB, ASB9, BCKDHB, BMF, BPHL, CA5B, CLYBL, CMC4, COQ5, EXD2, HOGA1, IDH1, IFI27L1, LIPT2, MSRB2, NNT, NRP1, PYROXD2, SIRT5, SUCLG2, SUOX, UQCR10

Column: 18_2024_5490_MOESM1_ESM.pdf-3-HMGCL
Genes (25): ACSF2, ALDH6A1, BRD8, CAT, COA5, CPT2, DDIT4, DECR1, ECI2, LDHC, LETMD1, NFU1, NUDT1, PLA2G4B, PPA2, PRIMPOL, PTCD2, RMDN1, SLC25A42, THEM4, TMEM135, TMEM143, TST, TXNRD2, UROS
